Paper: PMC4278328
Source: Rummagene, which extracts columns of genes from supplementary tables. Genes are given as human symbols even where the study used another organism, and not in the table's order.

Column: oncoscience-01-0529.nxml--Gene_ID; oncoscience-01-0529.pdf-11-Gene_ID
Caption: untreated samples from the PEP005-treated samples based on a mean expression level difference of **2**  Predictive analysis of microarrays (PAM) was used to determine the change in expression of which genes best predicted whether a sample was a responder or a non-responderFASLGPHLDA1CTSLH200019156SLC7A1IRF4MCL1ITGA2IL23AGLPK3_HUMANNPBCL2A1UPP1CDKN1ANP_116106.2SLC7A11CD69Q9HBF5_HUMANRGS13DUSP5H300014024NLRP3INSIG1NR4A1
Genes (18): NR4A1, BCL2A1, NLRP3, CDKN1A, MCL1, UPP1, CD69, INSIG1, FASLG, RGS13, CTSL, PHLDA1, DUSP5, IRF4, IL23A, SLC7A11, ITGA2, SLC7A1
